Gene lists read by software from the paper's tables and supplementary files (Rummagene). Names were converted to human gene symbols, whatever the organism studied; row order is not kept.

Genes (295): EPHB4, ABL1, FANCL, CHEK1, ESR1, SOX2, SDHB, MAP2K4, MRE11, RET, AXL, ALOX12B, TGFBR2, DAXX, SPEN, NBN, TSC2, BRCA1, KEAP1, FAS, CUL4A, AKT1, TIPARP, ERBB2, SF3B1, XPO1, FANCG, FANCC, PIK3R1, REL, HSD3B1, NTRK1, MKNK1, NTRK3, CDK6, FBXW7, PPARG, CEBPA, TENT5C, RAD51D, NPM1, SOX9, KDM6A, FGFR2, MLH1, PDGFRA, POLE, RSPO2, PIK3C2G, CDKN1B, AR, CDK8, PDCD1LG2, MYCN, SDHD, ASXL1, VHL, GNA11, TMPRSS2, ATR, ERRFI1, EMSY, FGF3, MSH2, HRAS, NRAS, FGF14, TNFRSF14, EWSR1, RBM10, SMARCB1, BTG1, MED12, BRCA2, BCL2L1, PALB2, RAD52, BRIP1, CCND3, ATRX, IKZF1, MTOR, GSK3B, CDK12, FUBP1, JAK2, CD274, KMT2A, TET2, STAT3, CARD11, PDGFRB, PTCH1, BCL2, RARA, MEF2B, TNFAIP3, SUFU, PRKAR1A, GNAS, JUN, CCND1, PRKN, MDM2, ETV6, KEL, FGF19, SYK, CDKN1A, DNMT3A, SPOP, APC, ETV4, FGF10, CBFB, PTPN11, FGFR4, BCL2L2, KIT, NF2, TSC1, IRS2, ALK, FGF4, NOTCH1, LYN, AKT3, CCNE1, PMS2, RPTOR, MYCL, PPP2R1A, AMER1, GNA13, MUTYH, ZNF217, GRM3, CDC73, CD79A, ARID1A, XRCC2, DDR1, GID4, KDM5A, QKI, WT1, NKX2-1, CASP8, CIC, CYP17A1, INPP4B, LTK, ERBB4, PBRM1, CTNNB1, ZNF703, NOTCH3, TEK, STAG2, TYRO3, AURKA, RB1, RAF1, GNAQ, ROS1, SDHC, MCL1, EGFR, CD79B, SNCAIP, BRAF, BAP1, PARP2, JAK1, PDK1, ARFRP1, STK11, MAP3K1, ETV5, EPHB1, RNF43, BCOR, NFE2L2, IDH1, JAK3, NFKBIA, FH, KDM5C, VEGFA, TBX3, AXIN1, MDM4, GATA6, PARP1, ACVR1B, BCL6, PRDM1, MEN1, FLCN, RAC1, U2AF1, FOXL2, RAD51B, EP300, KDR, FLT1, ERG, PARP3, CDKN2C, SMAD4, FGF23, FGF6, DIS3, H3-3A, BTK, SMAD2, MERTK, CTNNA1, FGFR3, KLHL6, SOCS1, BCORL1, PAX5, RAD54L, PIK3C2B, CDK4, IGF1R, CUL3, ATM, SMO, GATA4, PTEN, KMT2D, KRAS, EPHA3, ARAF, AURKB, MAP2K1, MSH6, FANCA, SRC, CDKN2A, CRKL, BRD4, ERCC4, FGFR1, FLT3, TERT, MYC, NF1, SDHA, MYD88, SETD2, IKBKE, HGF, ERBB3, MITF, FGF12, CHEK2, GABRA6, CDKN2B, HNF1A, BARD1, CCND2, RAD51, RAD51C, PRKCI, MET, CTCF, SMARCA4, IDH2, NTRK2, TP53, POLD1, IRF4, PIK3CA, MAP3K13, MYB, CREBBP, EZH2, MAP2K2, DOT1L, DDR2, AKT2, CDH1, NOTCH2, CBL, PIK3CB, IRF2, BCR, GATA3, MPL, MST1R, RICTOR, CSF1R
Column: 41698_2024_761_MOESM2_ESM.xlsx-Prevalence_all-Prevalence_all_Complete_dataset_of_genes_analysed_by_CGS_Foundation_Medicine

Genes (189): KDR, KRAS, RBM10, RET, FGFR1, ZNF703, KIT, TP53, PALB2, BARD1, PBRM1, PTCH1, FANCA, IKBKE, RB1, TSC2, APC, JAK1, ESR1, ASXL1, PTPN11, JAK2, AKT3, MLH1, MYCN, PRKCI, MUTYH, NTRK1, NOTCH3, PIK3CB, BRCA1, ERBB4, PDCD1LG2, CREBBP, BCL2, HRAS, NOTCH1, EPHB4, GID4, MRE11, BRCA2, RICTOR, BCORL1, CTNNA1, PRKN, MSH6, IGF1R, BAP1, SPEN, SOX2, MAP3K1, FLT3, CCND2, CDH1, TNFAIP3, SMAD4, FGFR4, SF3B1, FBXW7, ARAF, TERT, CDKN2B, PARP1, FGFR2, PRDM1, KDM5C, RAD51B, CTCF, KEAP1, HGF, AMER1, FANCC, ATR, ATRX, ACVR1B, SUFU, BRD4, PMS2, REL, FGF10, VHL, ZNF217, AKT2, NOTCH2, BRAF, ERBB3, MCL1, MET, HNF1A, TBX3, AKT1, RPTOR, MEN1, SRC, ARFRP1, MYC, CDK12, ROS1, IKZF1, ABL1, MDM2, SDHA, SMARCA4, KDM5A, MYB, ETV6, ERBB2, FGF14, SOX9, CUL4A, STK11, FAS, CHEK2, TSC1, EGFR, CCNE1, FGF19, NF2, PDGFRA, KDM6A, NFKBIA, TET2, CCND3, ARID1A, NRAS, RAD51D, MYCL, EP300, BRIP1, MDM4, JUN, AURKA, FGF4, NBN, DNMT3A, NKX2-1, CCND1, AXL, CDKN1B, BCL2L2, PIK3C2B, CASP8, EPHA3, MAP3K13, CDK4, PIK3CA, NF1, EMSY, KEL, FGF12, ALK, GNAS, STAG2, GATA6, CDK6, GATA3, AR, CTNNB1, MSH2, CRKL, INPP4B, CIC, QKI, MAP2K1, ATM, PTEN, MAP2K4, PRKAR1A, CBFB, FGF6, FGF3, VEGFA, SETD2, FGF23, CD274, CDKN2A, CBL, RAF1, EZH2, PIK3R1, EPHB1, FGFR3, IRS2, LYN, KMT2D, SMARCB1, SMO, BCL2L1, MTOR
Column: 41698_2024_761_MOESM2_ESM.xlsx-FDR_Prev_all-Prevalence_0_5_Genes_with_prevalence_more_than_0_5_in_any_cohort_and_Benjamini-Hochberg_p-value

Genes (178): BAP1, MUTYH, CDKN1B, CCND3, RET, RAD51B, BRIP1, FGF3, LYN, DNMT3A, KMT2D, NFKBIA, PDCD1LG2, FANCC, MRE11, FGFR2, ABL1, CDK8, AURKA, ATM, JUN, TSC1, EPHB4, VEGFA, FANCL, CCNE1, MYCN, BCORL1, NF1, GRM3, FGF23, EMSY, ACVR1B, PMS2, BCL2L2, RAF1, CUL4A, MYCL, PRKCI, STK11, EPHB1, EPHA3, RBM10, FAS, SF3B1, TBX3, NOTCH1, CBFB, KDM5A, FGFR1, CASP8, CDH1, IRS2, ZNF217, BCL2, FGF19, FANCA, TET2, BCL2L1, CDKN2B, MAP2K2, AKT1, SETD2, PRDM1, PRKN, ROS1, MYB, GATA3, FBXW7, MLH1, KDM6A, PBRM1, FGF4, JAK2, GNAS, CSF1R, SPEN, IKBKE, CDK12, ERBB4, NKX2-1, PIK3CB, RICTOR, KDM5C, SOX2, PDGFRA, ARID1A, AKT3, NOTCH2, MDM4, MCL1, NBN, AMER1, TSC2, PIK3C2B, BRCA1, FGF12, FGF10, HRAS, MSH2, RPTOR, SMAD4, PARP1, FH, ERBB2, TP53, NF2, ATRX, MET, CREBBP, TNFAIP3, EGFR, BRD4, CIC, PALB2, BRAF, FGF6, PTCH1, SRC, EP300, RNF43, APC, QKI, SOX9, PRKAR1A, CRKL, ZNF703, PTEN, AR, ATR, MAP3K1, CDK4, NTRK1, CHEK2, RB1, ARFRP1, BCOR, AKT2, MAP2K1, KRAS, PIK3CA, NOTCH3, ASXL1, ERBB3, MSH6, FLT3, CCND2, MEN1, REL, SMARCA4, MAP2K4, CTCF, VHL, ETV6, CTNNA1, PIK3R1, CCND1, CDKN2A, KIT, JAK1, ESR1, EZH2, MYC, FGFR4, CD274, CDK6, KDR, MDM2, NRAS, HGF, IGF1R, FGF14, FANCG, PTPN11, KEL, BARD1, STAG2, BRCA2
Column: 41698_2024_761_MOESM2_ESM.xlsx-FDR_ER-Prevalence_of_ER_0_5_Genes_with_prevalence_more_than_0_5_in_any_cohort_and_Benjamini-Hochberg_p-value

Genes (188): MYCN, AKT3, FGFR4, PIK3CB, SMAD4, SMARCA4, CDK8, CUL4A, RAD51D, CCND1, NKX2-1, RAD51C, AXL, BRIP1, ZNF703, AURKA, VEGFA, ETV6, CDH1, MYCL, KDM5A, FGF23, NF1, ATRX, KEL, CCNE1, RPTOR, FGF19, EMSY, MSH6, ATM, BRCA2, ERBB3, TSC1, RNF43, BCL2, STAT3, PIK3R1, ARAF, KDM6A, GNA13, ERBB2, NF2, CD274, PARP1, ERBB4, JAK3, MDM2, KMT2D, CDKN2B, FGFR3, CCND3, FLT3, MDM4, STK11, EPHB1, DNMT3A, EPHA3, RAD51B, FANCC, FANCL, CDC73, PBRM1, FGF14, SMAD2, KRAS, NTRK1, PRKCI, PRKAR1A, CHEK2, SETD2, AXIN1, CDKN2A, FAS, KEAP1, AURKB, GID4, BARD1, KIT, RICTOR, TNFAIP3, CIC, SDHB, MERTK, EPHB4, RAF1, HNF1A, ACVR1B, PTEN, HGF, BAP1, FLCN, FGFR1, MET, CRKL, ROS1, ARFRP1, AKT2, WT1, PAX5, MLH1, RBM10, ARID1A, EP300, PIK3C2B, IKBKE, NBN, AKT1, MEN1, JUN, MUTYH, LYN, PDCD1LG2, GATA3, BCL2L2, CDK4, SRC, TBX3, PDGFRA, SMO, ASXL1, IGF1R, CTNNA1, ZNF217, PALB2, NTRK3, FBXW7, CREBBP, MYC, JAK2, BRD4, TSC2, CDK6, NOTCH1, IRS2, BRAF, NFKBIA, KDR, MYB, CTNNB1, ATR, CDK12, FGF12, NOTCH2, APC, TET2, KDM5C, SOX9, RET, FGF10, BRCA1, AR, FGFR2, STAG2, MAP2K4, CBL, FGF3, SF3B1, MAP3K1, FGF6, VHL, RB1, EGFR, RARA, BCORL1, TP53, NRAS, GNAS, NOTCH3, FGF4, PTCH1, MTOR, PRKN, CCND2, BCL2L1, FANCA, REL, ESR1, SDHA, MSH2, MCL1, PIK3CA, SOX2, PMS2, CBFB, SPEN, AMER1, MRE11
Column: 41698_2024_761_MOESM2_ESM.xlsx-FDR_HER2-Prevalence_of_HER2_0_5_Genes_with_prevalence_more_than_0_5_in_any_cohort_and_Benjamini-Hochberg_p-value

Genes (179): PTPN11, MYC, PIK3CA, MYCN, TSC1, CDKN1B, SMARCA4, FBXW7, VEGFA, SMAD4, AXL, CBFB, TSC2, BCOR, AKT1, EP300, KMT2D, PRDM1, MLH1, EPHB4, FGFR1, RICTOR, BAP1, FANCC, KIT, PBRM1, JAK2, EGFR, QKI, AURKA, CUL3, MAP3K1, ATRX, EPHA3, BRIP1, CDK12, FGF4, PIK3CB, MAP2K2, BCORL1, CCND1, PIK3R1, PDGFRA, CIC, BARD1, ACVR1B, ZNF217, MET, FGFR2, RNF43, GRM3, ARFRP1, FGF12, CDKN2A, TP53, TBX3, NKX2-1, GATA3, PIK3C2B, MDM2, CTCF, FGFR4, PAX5, FGF23, ERBB4, ROS1, IRS2, VHL, SOX9, KDM5C, PARP1, CHEK2, CDK8, BRCA2, KDM5A, APC, CDKN2B, REL, STK11, CASP8, CCNE1, SPEN, CRKL, DDR2, FLCN, NOTCH1, MSH2, KEL, NF1, AMER1, CDH1, BRAF, PRKCI, BCL2, BCL2L2, BRCA1, ZNF703, NRAS, CDK4, NFKBIA, FH, CSF1R, NF2, LYN, NTRK1, IGF1R, ERBB3, BRD4, GNAS, ESR1, RAD51B, FGF10, PRKAR1A, BCL2L1, PMS2, KDM6A, ATM, FGF6, MAP2K1, RET, ARID1A, CD274, FANCA, SRC, SF3B1, CREBBP, MEN1, MUTYH, CCND3, FAS, CCND2, TET2, JAK1, AKT2, SOX2, FLT3, CDK6, ETV6, DNMT3A, TNFAIP3, PTCH1, RAD51C, FGF19, HGF, AKT3, ATR, RB1, FGF3, PDCD1LG2, PTEN, MYCL, JUN, PALB2, RBM10, IKBKE, ABL1, CTNNA1, PRKN, EMSY, ASXL1, MCL1, FANCG, RAF1, FANCL, KRAS, GATA6, STAG2, MAP2K4, NOTCH3, EPHB1, RPTOR, KDR, ERBB2, MDM4, NOTCH2, SETD2, EZH2, CUL4A, MSH6
Column: 41698_2024_761_MOESM2_ESM.xlsx-FDR_ER_HER2--Prevalence_of_ER_HER2-_0_5_Genes_with_prevalence_more_than_0_5_in_any_cohort_and_Benjamini-Hochberg_p-value

Genes (164): FGFR1, CDK12, KRAS, AURKA, RAD51C, TSC2, KIT, IGF1R, PDCD1LG2, TP53, CARD11, KMT2D, NBN, PIK3CA, BRCA2, CDK4, FLT1, ATR, FANCG, MCL1, GRM3, BCL2L2, PRKAR1A, CDKN2A, PBRM1, MYD88, MSH2, SOX9, FLT3, EZH2, ATRX, KDR, VEGFA, GID4, RICTOR, PRKCI, PIK3CB, PTEN, MYC, STAG2, BCL6, RET, EPHA3, ZNF703, NOTCH1, BRAF, NRAS, CCND2, BAP1, AKT3, PAX5, HRAS, PIK3R1, NF2, RAD54L, CHEK2, BCORL1, KDM5A, FGFR4, SDHB, NTRK3, BRD4, GNAS, MLH1, AR, EGFR, AKT2, CSF1R, JUN, PALB2, MAP3K1, FGFR2, EMSY, CDKN2B, EP300, HGF, ARFRP1, MERTK, RNF43, RAD51B, PARP1, FANCC, ASXL1, DNMT3A, CDK6, BCL2L1, MYCL, IKBKE, TSC1, NKX2-1, FGF23, SPEN, ERBB4, RB1, FGF19, BCL2, MYCN, SF3B1, KDM5C, NTRK1, ROS1, ATM, STK11, BRIP1, PIK3C2B, TBX3, GATA3, REL, MAP2K4, MYB, JAK2, ARID1A, EPHB1, RBM10, BRCA1, ESR1, ERBB2, FBXW7, SMARCA4, SOX2, IRS2, FANCL, CD274, MUTYH, ERBB3, RPTOR, ZNF217, SRC, IRF2, FGF12, MDM2, KEL, CDC73, NOTCH2, FGF14, GATA4, NF1, FGF6, PDGFRA, FGF3, CRKL, CCNE1, SETD2, CDK8, LYN, KEAP1, RARA, FGF10, NOTCH3, TNFAIP3, APC, MRE11, CREBBP, FGF4, CCND1, MET, PRKN, DAXX, FANCA, MDM4, NFKBIA, CDH1, EPHB4, RAF1
Column: 41698_2024_761_MOESM2_ESM.xlsx-FDR_ER_HER2-Prevalence_of_ER_HER2_0_5_Genes_with_prevalence_more_than_0_5_in_any_cohort_and_Benjamini-Hochberg_p-value

Genes (170): MSH6, MYC, CTCF, KDR, JUN, SMAD2, CCND2, CCND3, PRKCI, BAP1, SRC, ERBB4, EZH2, SMO, CDK4, CDKN2A, RAF1, GID4, MLH1, MITF, DNMT3A, ETV6, PARP1, AKT3, CCNE1, IRS2, IGF1R, CBL, KDM6A, MDM4, PDGFRA, BRD4, PIK3R1, ATM, MSH2, NF2, PDCD1LG2, NRAS, SMAD4, EGFR, GNAS, KMT2D, FAS, FGF10, ARID1A, FGFR2, MET, FGF19, PMS2, PTCH1, U2AF1, BRAF, MEN1, CDH1, PALB2, CREBBP, MAP3K1, ATRX, CHEK2, HNF1A, CD274, STAT3, CDK6, CTNNA1, KRAS, CDC73, FGFR1, FGFR4, HGF, RPTOR, BRCA2, ARFRP1, EPHA3, PTEN, EMSY, FGF23, FGF12, GATA3, TP53, MAP3K13, APC, CIC, TET2, CASP8, STAG2, PIK3CA, NBN, KDM5C, ASXL1, NTRK1, AMER1, AXIN1, SOX9, CBFB, FGF3, CRKL, ATR, ERBB3, ERBB2, EPHB4, ROS1, BRIP1, FGF4, PIK3C2B, CDK12, FGF6, NFKBIA, RICTOR, STK11, KEL, KIT, NF1, AR, AKT2, PIK3CB, NOTCH3, NKX2-1, ZNF703, BARD1, MCL1, FLT3, LYN, SOX2, AKT1, MDM2, MYCL, REL, MAP2K4, SMARCA4, BCL2L2, PRKN, CDKN2B, NTRK3, JAK2, BRCA1, EPHB1, CDK8, SPEN, RET, MYCN, FGF14, MTOR, MUTYH, ZNF217, KDM5A, CARD11, SETD2, AXL, MAP2K2, AURKA, RNF43, TSC2, CTNNB1, PRKAR1A, RAD51D, VEGFA, TBX3, RAD51B, NOTCH1, FANCA, BCL2L1, RB1, ARAF, CCND1, PBRM1, GNA13, EP300, NOTCH2, BCORL1, IKBKE
Column: 41698_2024_761_MOESM2_ESM.xlsx-FDR_ER-HER2-Prevalence_of_ER-_HER2_0_5_Genes_with_prevalence_more_than_0_5_in_any_cohort_and_Benjamini-Hochberg_p-value

Genes (198): FGF14, BAP1, DNMT3A, EPHB4, PAX5, ACVR1B, CUL4A, JAK2, MLH1, ATRX, PRKN, SOX2, KEAP1, IKZF1, NOTCH1, STK11, MYC, SMARCB1, KDR, KDM5C, CEBPA, FGF3, CTNNA1, FGFR1, HNF1A, PTPN11, MAP3K13, SMARCA4, ESR1, TSC1, MEN1, CDKN1B, PIK3CB, RAD51B, NFKBIA, CDH1, CTCF, ERRFI1, FUBP1, GID4, BARD1, CCND1, TBX3, KMT2D, TERT, EGFR, MYCN, CD274, IGF1R, CCND2, EMSY, FGF23, POLE, RAD51D, HRAS, CCND3, TNFAIP3, FGF10, RNF43, AMER1, EP300, RB1, STAG2, BCL2L1, RPTOR, ASXL1, MDM2, FANCA, RET, CDKN2B, MCL1, PIK3CA, ZNF703, TET2, ZNF217, ATR, ARFRP1, CYP17A1, KRAS, FLCN, FANCC, MET, BRIP1, AKT2, DIS3, ATM, NF2, CSF1R, SUFU, RAD51C, VHL, SF3B1, NOTCH3, KEL, SMAD4, GATA3, FGF19, FAS, ETV6, BCOR, PDGFRB, ARID1A, APC, CTNNB1, PTEN, CDK6, EPHA3, AXL, EPHB1, SDHB, TP53, SPEN, FGFR3, AURKA, BRCA1, JAK1, CHEK2, NF1, BCL2, CASP8, KIT, NKX2-1, FGF6, AKT3, CIC, ERBB3, CCNE1, PTCH1, IRS2, VEGFA, NBN, NOTCH2, IRF2, PRDM1, CBFB, SRC, EZH2, KMT2A, ERBB2, LYN, BRD4, PDCD1LG2, NTRK1, BRCA2, FGF12, ERBB4, QKI, RAF1, MDM4, GATA6, REL, ALK, MYCL, BCORL1, KDM5A, PIK3R1, BCL2L2, FGFR4, CBL, AKT1, PARP1, MAP2K1, PMS2, MSH6, CDK4, ROS1, CDK8, CDK12, PALB2, GNAS, NRAS, KDM6A, FLT3, TSC2, CREBBP, INPP4B, PIK3C2B, MSH2, PDGFRA, RICTOR, FBXW7, PBRM1, MUTYH, ARAF, BRAF, CRKL, CDKN2A, HGF, MAP2K4, AR, SOX9, MTOR, FGFR2, PRKCI, FGF4, IKBKE, MAP3K1, SETD2
Column: 41698_2024_761_MOESM2_ESM.xlsx-FDR_ER-HER2--Prevalence_of_ER-_HER2-_0_5_Genes_with_prevalence_more_than_0_5_in_any_cohort_and_Benjamini-Hochberg_p-value

Paper: PMC11662007
